Paper: PMC11938659 (part 3 of 7)
Gene lists read by software from the paper's tables and supplementary files (Rummagene). Names were converted to human gene symbols, whatever the organism studied; row order is not kept.

Column: 12864_2025_11415_MOESM11_ESM.xlsx-NOMO-1_comparisons-Decreasing_NOMO-1_rel_MV4_11; 12864_2025_11415_MOESM11_ESM.xlsx-MV4_11_comparisons-Increasing_MV4_11_rel_NOMO-1
Genes (1290): MAP1LC3A, MMP2, PID1, SLC43A1, SIGLEC6, BICDL1, LRWD1, ZNF595, GJC1, PDP1, CHRM4, MORC1, IGF2BP1, ADM2, TASP1, CSMD1, DLX1, GYPE, AMOTL2, PRSS51, TCF4, PTGIR, PPP2R3A, MLXIPL, GPR68, CCDC87, STARD9, PCDHGB4, HMGN5, SHISAL1, STX2, GSTT2B, SPR, UHRF2, CD36, MELK, PTK2, IGF2BP3, CAV1, TMEM233, GIMAP5, NRN1, PDGFA, ANK3, PAK5, DCBLD2, ISL2, ZNF483, AQP3, RBM28, UBE2H, TBX4, MTSS2, GPR161, DMWD, CARNMT1, ARHGAP44, PAX8, CXCL1, CD1C, COL15A1, C1orf21, SRPK3, TMEM132A, AK5, ENPP6, ATP2B3, LAMB2, VIM, ADGRG6, ADAM22, ADAMTS5, IFFO1, PTPN21, NKX6-1, ZC3HAV1L, PHGDH, SH3PXD2B, SLC10A4, GNG4, HSPA12A, RHOH, CCDC138, GRAMD2B, RTL5, ABCB4, C3orf70, ZNF225, JPT1, H4C6, HSD17B6, CPNE5, TNPO3, RAB3A, RADIL, FIBCD1, ZNF493, PIK3AP1, RGS16, ETV5, HOXB2, BDNF, FOCAD, ABHD17B, NUTM2E, SCARA3, CSPG5, SHANK1, HERC5, SPRED1, ZNF737, TMEM64, IFI44, FIGN, CNTLN, CD4, ART3, PUM3, C8orf88, NATD1, SLC6A11, SYNM, MAN1A1, TRIM36, TMEM255A, SLC28A3, ITGA2B, MOB3B, EXT1, TUBB4A, STC1, IKBIP, SLC1A7, ID1, SV2A, MS4A3, WT1, SPATA6, KLF15, CPEB2, COXFA4L2, NPY5R, RND3, METTL2B, SERPING1, ZCCHC7, PTPRK, ATP6V0E2, ANKRD2, UNC5C, KLRC4, ASS1, HS3ST3B1, C3orf52, ZDHHC11, TMEM209, TBX3, ZNF563, BMP2, SCARF1, RCN3, CPNE7, SPIRE1, LAMC1, SLPI, TRPC1, CIBAR1, C12orf56, ANKRD35, NMUR1, ZNF141, IFT74, UNC13A, KANK2, NEK7, URB2, BEX3, CD1A, ATP8B3, FBXL2, LYSMD1, MAPK12, INTU, LRRC4, ZSCAN23, F2RL3, HMCN1, HOXB8, SRPK2, CCNJL, CES4A, NCS1, NGFR, MYO1A, TSGA10IP, LPAR5, TRPV3, PRKAR2B, TBX20, CAAP1, ZNF829, SHISA8, KLF9, NDNF, CPLX1, SCHIP1, CYP1A1, IRAG1, NPY1R, KLHDC10, MYEF2, NBPF4, POFUT3, CAMK2B, RGL3, PDLIM4, TUBB6, HOXC11, PITX1, AKR1C3, EPHB4, ZNF398, B3GALT1, UNCX, PPFIA2, ERG, ANKRD18B, ADAMTS9, NAALAD2, SLC9C2, HEMK2, SRGAP3, SMAD6, ETV1, MYBPH, HLA-DOB, PNMA6A, LPIN3, SHISA7, PPP1R27, PEG3, MYLK, STRA6, CHCT1, RAB30, PATE2, SLC4A4, ARL13B, EHBP1, AMOT, THBD, SEMA3G, ZNF385D, LRAT, ARHGEF25, IQGAP2, ALDH1L2, NOTCH3, HES6, SLC7A2, ASIC1, TMEM158, ARPP21, PCDHB13, NPDC1, KIAA0408, NKAPL, BRAF, RGS8, PDE4DIP, FUT7, RNASE1, CNOT4, CHCHD3, CHRNA5, H2BC3, NEGR1, FBXO16, LHFPL1, OSMR, ZAR1, CCDC74A, GUCY1A2, CENPF, PNMA1, ZNF43, RASSF9, AGBL2, CAMK2N2, AHCTF1, IRS1, LZTS3, MS4A2, GCC1, GFPT2, IL17D, UNC5B, GGT5, CTSF, ODAD3, PEA15, CNR1, MINAR1, TRIP10, ABCF2, PLA2G5, CBARP, HAUS6, DPP4, BLK, TRIM65, LHX2, CHML, SYNPO, ZFP37, ANO4, GPT2, EYS, RTN4RL1, NECTIN4, ZNF607, CDH24, TSPAN4, ZYG11A, ZIC4, ZNF571, NEFH, SORD, GPR83, SLC16A9, RRP9, MYO3B, CTDSPL, BCAT1, TNFSF12, EZH2, DDR2, ADAMTS2, EML1, ZNF25, DSEL, ZNF461, ALDH1B1, LILRB1, AGAP9, TSPAN5, MYEOV, PREX2, DGKH, DIPK1A, ACVRL1, CASKIN2, TTLL7, SHOX2, PTPRF, AJUBA, ACTR3B, TBC1D16, KIF25, PLA2G4C, TREML1, ATP1A3, GBP4, GREB1L, SYP, EMP2, ZNF682, FOSL1, FGFRL1, FRMD6, ZNF528, IMMP2L, TUBB2B, CLEC10A, SPARC, LTC4S, PRR5, SCG3, IGLL1, SMKR1, ZNF331, POLR2J2, HILPDA, BRSK1, HHIPL2, LGALS3BP, LHFPL6, SPTBN2, TMEM47, CDHR3, PCDHGB7, PXDC1, APBA1, SNRPN, XRCC2, PITX2, RXFP1, ZNF502, ZNF433, SFXN3, SLC30A3, GNB5, URAD, PRDM6, MAPK15, EGFR, DMPK, ESPN, NME4, TAS2R4, HMX3, STXBP6, REP15, TWNK, TCAF1, FOXP2, ANKRD29, PAXIP1, ASAP2, ZNF786, OSBPL6, PDZD4, ATP1A2, PRRG1, LUC7L2, IQCE, RILP, PCDHB10, MINDY4, RNF150, C14orf132, CUL1, FSBP, SLITRK4, PCYOX1, PGBD5, ZCCHC24, HYDIN, ITGA5, EPB41L2, WNT3, ORC5, RHOBTB1, POPDC1, SDK2, INA, TDRD12, AKR1C8, UAP1, KIR2DL4, ZNF486, BOP1, OSR2, MTCL1, DYNC2I1, HOXB9, CC2D2A, CAMSAP2, ASAP3, ICAM5, PPP1R14C, CXCL8, A4GALT, PRKN, PLEKHA7, FLRT2, HTR2B, MAPRE3, TP53, KLHL29, SOBP, TTC7B, CTF1, CDC42SE1, PCDHGA9, TUB, USP31, MRC2, PKIB, OSBPL5, FOXD1, PROS1, REEP2, DYRK1B, OSCAR, ARHGEF16, ABCA1, FAM167A, HTR7, FAM227A, SPATA17, ETV4, FOXD4, SLAMF8, PHKA1, KCTD12, NHERF2, MAK16, KIF1A, TPK1, TAS2R5, CALU, IKZF2, ERICH4, PYGO1, ZNF442, CD40, KREMEN1, CCDC78, P3H1, SAV1, TTC36, IL15RA, CREB3L2, NCAPG2, ZNF883, XKR6, RADX, IGFBP4, CDC37L1, WDCP, HUNK, ATXN7L1, OPTN, MAK, TP53I3, OPN3, HLF, FASTK, RHOBTB3, ENPP2, ZNF391, ADAMTS14, TAX1BP3, KLRC2, TNFRSF14, ERRFI1, YES1, FAM3C, LRRC52, ST8SIA5, FZD3, SPRY2, RARA, NECAB2, PCDHGC3, TEX15, GPC2, ZNF215, SLAIN1, OSBPL10, NOS2, DPYSL2, IGFBP5, ALOX12, NAB2, AGXT, CCND2, DKK2, TEF, TIGAR, PLPP7, SIPA1L1, IFI27, AMOTL1, LMCD1, DUSP14, DNAJC5B, CEP164, PTPRG, ADAM29, PCDHGB5, PLD6, GRID1, GALNT18, GPR3, FAM81A, SLC25A10, HAND2, RPGRIP1L, ROBO2, SCLY, RO60, PPM1E, PPIC, ZNF599, IRX5, TEAD4, CCDC121, ARHGEF12, TMEM67, LNP1, KCNH2, GJA3, PRTG, FSTL4, NDFIP2, SULT1B1, DPF3, HORMAD1, RBFOX2, CCND1, CCDC144A, ZNF726, SYPL1, LXN, RGS9BP, ING3, GMPR, ABRAXAS1, F3, MAPT, TMEM163, DYRK3, ISCA1, PLEKHO1, SLC45A1, PTGIS, MFAP3L, SLC6A9, HCN2, WDR19, TTC28, RUMY4, TRNP1, TMC3, SLITRK5, SLC6A8, CACNB3, IFITM1, BATF, LSM8, SNURF, TNF, ITGB5, PIEZO2, CPED1, LTA, POLR2J3, TSPAN12, NTN1, P2RX6, ZNF573, KLF12, MRAS, ALDH1A1, ZNF677, PBX1, ACSL1, CIB3, TLE1, LIF, BCL6B, CXCR3, RNF207, B3GALNT2, NPAS1, IRF4, PTK7, ZNF30, ACSM3, IL1B, HACD4, AGRN, EDA2R, RUMY3, PKDCC, PAK3, CCDC40, KCND2, IGFLR1, IFIT1, UNC5A, SLC22A31, TCF23, ODAD4, KANK1, STON2, ZNF783, NPR3, SP9, VEGFC, IL12RB1, TNIP3, PER3, HOXB6, ATAD3B, TCAF2, ENTREP2, C1R, HIC1, CCDC74B, CPXM1, GPRIN1, CNTNAP2, SPATA9, PHLDB1, LGR4, PRKG1, FAXDC2, RAB15, PGAP4, ITGA1, TIFAB, NANOS1, DPYSL4, PLA2G2C, POT1, FLT4, GATA6, GBGT1, CCN2, NDST3, EID2B, GPR155, HSD11B1, KCTD11, LRRC34, SLC25A48, SATB1, APLP1, PROCR, PRL, KIF17, CGNL1, DPP10, ZNF587B, EPDR1, IRF8, IFT56, VASN, NRG1, TOM1L1, CTXN1, DLL4, ZIC2, NFATC4, FAM171B, SLC16A1, PNPLA3, RINT1, LOX, CNTN4, TENT5C, RAB3IL1, ADGRE2, GTF2H2, TGFBR1, POP1, AGAP3, CDKN2A, COG5, CCDC80, RTKN2, FEZ1, DNAJB6, TEAD3, EPAS1, CCNO, ELAVL4, EIF5A2, KAZN, CPS1, PRR16, PDE7B, RMI1, MSL3B, GJA1, DIPK1C, GLB1L3, GHR, ZNF746, ATP8B2, NRIP1, RHBDL1, RHEX, SLC25A19, GDF11, NPIPB8, MTAP, KMO, ZFP92, ZNF14, ZNF804A, FCER1A, RILPL1, SLC7A5, PROX1, ZNF777, MYO7A, THSD7A, PPP1R16B, C1orf216, DNAJC2, MYBL1, GNG12, SOWAHC, HES2, UBE3C, MAP1A, NBEA, GRIP1, PLCB4, CFAP46, KCNK17, VIT, KCNK10, SERPINA1, APOL4, PDZD7, HOXB7, ZNF205, SLC9B2, UGCG, ANKRD18A, PIK3CG, SLC16A10, EFHB, RASA4, LAT, RGS3, CDH6, POLR1E, LEF1, B4GALNT3, KIRREL1, ABCD2, FERMT2, GAS1, CSPG4, TBC1D4, ANKRD7, ABCB10, RHPN2, DSC2, BOC, VASH2, SLC39A14, PCDHB12, CEMIP2, POU4F1, C2orf72, LPCAT1, BAG2, SPTLC2, GIMAP8, ISM1, SEZ6L2, CCDC170, NOMO3, KCNMB4, SLC10A5, HOXB3, CEP170, MAP1B, GEMIN5, PTGDR2, KDM5B, LAMP5, ZNF800, CCDC188, TRIP6, BAHCC1, LGALS12, TMIGD3, BPGM, ZNF282, TNS2, COLGALT2, ITGB3, PMPCB, CCDC85A, PIK3C2B, OGFRL1, BICC1, DLL3, C9orf85, ZNF675, PCDHGA11, KLRC3, DCLK2, AIF1L, ANKLE1, SNPH, KLHL27, TREM1, AIDA, CD101, CTNND1, DNAI3, ADAMTS6, GCOM1, PTGER3, NKD1, NT5C3B, PIERCE2, NBL1, NKD2, ZIC1, SETD6, TOMM5, UBN2, ZNF229, GNB3, C9orf72, MAD1L1, IPO4, DNER, CSF1, TCN1, MEGF10, NEUROG3, PARD3, NLRP6, MKX, FHL1, AK1, CTTN, DNM3, TANGO6, TRIM22, NLRP2, SPOCK1, FGL1, NLRP11, IRX3, ZNF878, SULT4A1, IZUMO4, NPIPA5, PLAU, YAP1, SELENOM, CYGB, WLS, NUP205, LILRB4, PSAT1, NOM1, VENTX, CFP, CBLL1, ARHGAP5, KLHL9, MARCKSL1, PCDH7, RRM2B, ERFE, GRM1, FAM50B, IFI44L, SOX4, OSM, ZNF382, DYNC2H1, CFAP221, PRKCE, NOS3, LZTS2, SHC3, DACT3, HCST, IL7R, ACADSB, MC1R, GPR84, ADGRL3, WNT7B, KCP, TYRP1, DNAAF3, TREM2, PCDHGA10, SEPTIN10, WASF1, MXRA7, ZNF462, ARTN, MLPH, HMX2, TMEM204, PHYHIP, KALRN, ODAD2, BCL2L10, PGGHG, RAB23, KMT2A, AR, BEND4, ABHD15, CYP2E1, NTRK3, MEFV, SEMA4G, TNPO2, RAB26, MKLN1, ABHD12B, POU3F3, PUS7, GNG11, TMEM215, PCDHGA8, WSCD1, GDPD4, NUMBL, GLIS3, HECW1, SNAPC1, CHSY3, C19orf44, PAPOLB, DNAH7, NLGN2, ZNF568, PPM1N, SLC35B4, RHOV, USP53, ARSL, WWTR1, OTUD7A, MMP14, UTF1, MYO10, CSMD3, CHURC1, PRSS16, SLC4A2, COL6A2, MEX3A, MLLT11, CBS, ALKAL1, SEMA6C, GAD1, SLC12A3, PTH1R, POLR1G, GPBAR1, CNTNAP3, NT5E, ROS1, ANKRD13B, APOC2, IL2RB, CGREF1, LIX1L, CALB2, ADGRA3, ASPHD1, VWCE, EBF3, TRHDE, P2RY11, PALD1, FAM78A, BATF3, ZNF717, AHNAK2, FUT8, ATP9A, CHST2, LZTS1, KCNJ15, TGFBR2, ZNF254, STAR, GPR63, GDF10, TPRG1L, GABRD, JCAD, COL4A2, CRIM1, HS3ST1, MTCL2, RHBDF1, TSPAN9, ANKRD20A1, IMPA1, CDYL2, TGFB1I1, ZNF329, EFNB3, TANC1, PRICKLE1, SSTR2, CD38, TENM3, TUSC1, PRMT7, CDKN2B, ZNF285, INHBA, CASZ1, MGMT, DUSP4, PRKCB, APBB1, GNAZ, C9orf153, NMNAT2, STYK1, PHLDA1, FZD4, LTBP1, IGF1, PCDH9, DOCK1, SERPINF1, HTR4, PCDHGC5, TWIST1, HS3ST4, SATB2, PCDHGC4, STON1, TRIB2, METRN, FAM78B, RAB6B, PDYN, LIAT1, PRELID3A, ITGA2, CSRP2, CFH, ARHGEF17, PCDHGB6, P2RY6, WDR35, DNAJC12, TIMP3, IL2RA, OR1G1, LDLRAD2, TARBP1, KLRC4-KLRK1, DLG2, ZNF66, DMRTA1, FAP, FRMD4A, RASL10B, NBPF20, OTUD7B, UCK2, PDPN, RCL1, LAMB3, CORO6, CNRIP1, MYZAP, CD1D, NT5C1A, TRIM61, ZNF85, PPIAL4C, MKRN3, PTPN14, FBLL1, TNFRSF11A, PCDHGA12, MACROH2A2, PCDH20, TERT, ADGRE5, CREB5, NAV3, TAL1, ZNF540, LPAR4, DNAH8, RTL3, HOXB4, UNC13D, ESF1, NEURL1, PLEKHN1, SYT2, UNC79, GAS6, BARX1, ZFP30, LHX6, LDHC, COL11A1, ZNF222, DDN, ZC3HC1, P3H3, SYNC, WNT9A, ADAMTSL2, ENAH, ALKBH4, ZNF257, KIFC3, NCKAP5L, CERKL, PIPOX, THAP10, PLEKHH2, ZNF212, PPP1R3A, IFIT3, RHBDL3, CACNA1D, CASKIN1, WASF3, NAA35, PRR5L, PVR, VWA1, WDR17, SKA2, ZNF880, CAMKK1, CDH23, ASGR2, ANTXR1, TNRC6C, STAB1, ZFP28, RAB39A, NPY, GSG1, IFT81, ZNF724, ORAI3, AFAP1, LIFR, POU4F2, TMEM121B, CDC42BPA, DZIP1, GABBR2, HEPH, RHEBL1, GNAQ, B3GNT9, PRAF2, SLC39A6, TTPA, CYB5D1, PCDH18, RMND1, PLEKHG5, DBN1, HS3ST3A1, ESR1, HPD, ALDH1A3, ZNF185, PTCHD4, SLC2A4, DLX3, USP18, HOXA13, RFTN2, FBXO43, CBX2, GPR153, PLAA, PAX5, PMAIP1, ADAMTS7, PLS3, GABRE, ITGA9, SYT5, RIMKLA, KIF3A, ZNF497, PFN2, FSD1, SVEP1, CABLES1, BMPR2, FNBP1L, F2R, PRXL2B, DIXDC1, ZNF775, EPHX1, ZNF91, DCPH1, NDN

Column: 12864_2025_11415_MOESM11_ESM.xlsx-NOMO-1_comparisons-Decreasing_in_NOMO-1_rel_THP-1; 12864_2025_11415_MOESM11_ESM.xlsx-THP-1_comparisons-Increasing_in_THP-1_rel_NOMO-1
Genes (1798): TLX3, LHX2, FAM227A, QPRT, MED12L, GLO1, CNTN1, PCDHGB7, METTL2B, CERS2, AXL, EGLN1, SLAMF9, SASH1, ZNF99, CDC42EP1, LIAT1, NALF2, AJAP1, ZNF257, LEPR, PLEKHO1, ARMCX4, CD5L, TBXA2R, PDE11A, BARX1, PTPRB, DPYSL4, KLHL42, PAQR6, PPP1R14C, BICDL1, SDK1, CATSPERE, NKX6-3, IFI27, TMEM51, FAM171B, TCF4, SHC4, MCF2, RBFOX2, ZNF711, ZNF827, ROS1, EVC, EXOSC3, KDM5B, NECTIN3, CCNE2, FOLH1, LRWD1, EOGT, LIPN, MCIDAS, CTTNBP2, RAB13, CDC37L1, PEA15, ZNF471, FBXO15, CCDC170, GNPAT, MORC4, CAMK2D, BATF, IRF8, HHIPL1, DMRTA2, LRRC3B, ABCA10, LRRC63, FAM184B, FBXO16, ECM1, PALD1, CRYBG3, C2CD2L, GTF2H2, TANC1, RTKN2, KCNMB1, NELL2, DUSP4, ADAMTS9, CTPS1, CD6, ZNF678, PDLIM4, GPX1, AASS, PROS1, ZNF91, INA, PBX1, B4GALNT1, TLCD3B, RGS7BP, ZDHHC21, LMX1B, FGL1, ZNF285, LPAR5, HIVEP2, KHDRBS2, APOC2, SETBP1, TBC1D3D, GOLGA6L9, ID1, STXBP6, ADAMTSL2, PAPOLB, TMEM215, LMNA, EVPLL, SHISA3, ANKRD20A1, CNKSR3, CCDC180, FRMD4B, TRIP6, MLXIPL, F3, SLC16A10, KANK1, KLHDC10, SIX2, TXLNB, MNS1, TGFBR3, SCN1B, GUCY1A2, NPAS1, STON2, TCEAL2, GPR63, TCEAL6, FOXF2, ELOVL4, KDM4A, CYP19A1, ZNF607, ADM2, GALNT18, LRRC4B, TTC7B, RGS22, PDE4DIP, RASGRF1, KCTD12, STXBP4, PCDHB10, PTPN21, KCNQ3, SCARF1, ZNF254, DENND4C, PCDHB9, SAMD5, ISM1, ZNF331, POMC, PRSS51, DCAF12L2, PRR18, ANPEP, PCDHB2, QNG1, LOC102724594, ANTXR1, GNAZ, RHBDL1, SLITRK5, ZNF469, GEM, ASIC1, CAPN6, IRAG1, PPM1E, CNTLN, ZNF30, MYZAP, UNC5C, CALCRL, FOXJ3, ZNF85, BMP8B, ISCA1, NEGR1, HLX, PLCXD2, PLEKHB1, CA7, SLC38A1, PRRT3, USP18, FIBCD1, ZC3HAV1L, RIMS4, WNK2, LIMS2, PLPP2, TUB, DST, STUM, SLC7A2, TMIE, PIP5KL1, TSPYL5, PDLIM5, FBXO10, MYO10, PTPRG, PUS7, EPHA7, GPR55, MTCL2, UNC5A, PIPOX, MAP2, PLEKHG5, NRSN2, PYGO1, SPTBN5, ZNF599, ANTXRL, LTBP1, LIMA1, EXOC3L4, CDK19, LHFPL2, CAV1, HFM1, RNF150, EMP2, CSPG4, ABCB1, APOC1, SRPK3, CXCL1, CHST3, AHNAK2, USP31, SPON1, KLHL32, TRIT1, SLC43A1, PARVA, TCEAL3, NBPF15, NUDT11, TENM1, IFIT2, COL4A4, SSPN, SEMG1, QKI, ABHD6, ADAMTS4, COG5, TCF23, CIART, MAPK12, CPEB2, PSIP1, ARHGEF33, TGM4, EFHD1, ZNF684, CHST10, KCNK2, NAPEPLD, ITGA9, HSF4, ALS2CL, PTGR1, ZNF320, ANKRD7, RAB17, SHE, HYDIN, DPF3, LZTS1, MESP1, EPHX4, AZU1, POFUT3, OPHN1, AKAP12, FGF2, GUCY1B1, KCNMB4, CTSL, ZNF675, PPIL6, DPP10, MORC1, OR1F1, LRRC45, FGF20, SCIN, ZNF669, ST6GALNAC4, KCNS3, CSPG5, RASSF9, DMTN, PROCR, PCDHGB6, APLN, DNAI4, MCOLN3, MAEL, PSD3, DIPK1A, CPEB1, SLC39A14, MYOZ1, VSNL1, C5, ERMP1, DOK6, LURAP1L, NMNAT2, HINFP, PLA2R1, SESTD1, PDE7B, ASAP2, MEIS2, ZDHHC1, LYG2, TTBK1, PRAF2, ARSJ, DKK2, IRAK1BP1, SEMA6C, SLC22A17, DCLK3, SLC25A10, MNX1, SLC9B2, AHCTF1, PPIH, PCDH12, ZNF25, CAMK4, B3GAT2, KITLG, RLF, TMCO2, CUL1, ZNF775, ZNF878, SEMA3D, GDPD1, WT1, NHLRC1, UNC13B, JCAD, STARD13, LGI2, DYRK3, PPCS, DAGLA, SLFNL1, MEI4, UGT3A2, C1orf54, TYRP1, GPR61, NAV3, MYO7A, ZDHHC11B, DNAH14, SLITRK2, NRN1, NLGN1, MLC1, GABRE, SERPINC1, SCAMP5, TBC1D8B, SPATA6L, FCGR2A, MEFV, RGPD2, DPEP1, SFRP1, GPR37, CHADL, TCF24, MEOX2, CACNA1E, LEF1, PRSS23, GIMAP8, SENP6, CLEC4G, AHRR, ZNF716, TSPAN5, GPRIN1, DOCK4, IFT74, SH3BGRL2, KIAA1614, NEFH, VIT, TLE1, SLC2A1, EPHA6, ZNF682, PABPC4, ALDH1B1, FLRT2, OTOA, COL12A1, SALL1, NPIPB2, H1-0, CEACAM19, CCNI2, SIM1, FUT7, MRC2, LRIG3, BCAT1, CAB39L, SLC9A2, SEZ6L2, NBPF4, PAX8, RTCA, PCDHB13, TMEM45A, IKZF2, PCDHGA3, RECK, NOMO3, ZNF717, CPNE5, KALRN, PGR, AURKC, MAGEB2, SNRPN, DMPK, C3orf70, HTR1B, EIF4G3, OLFML3, C8orf88, CBX8, CDK5R1, MAP1B, VGLL3, TTPA, DIP2C, PLB1, CTSF, TEAD2, ERFE, SHROOM2, CATSPERB, C1QL1, DNAI3, C1orf216, ACTRT3, PHKA1, TKTL1, SERPINF1, LRRC34, SIX4, CACNB4, PNMA1, HSD11B1, EGF, MCOLN2, BOC, SPIRE1, OR2W3, NYNRIN, ZNF66, EFCAB14, CDH15, CDC42BPA, PAPPA2, DUSP9, CCDC177, ISL2, RXFP1, OTUD7A, GPR176, TLX1, CHDH, TMPRSS9, SATB2, DYNLT5, PLEKHA7, STARD9, SGTB, C9orf40, ZNF43, TOE1, PUM3, ADCY1, ZNF44, PRKN, SYTL2, COL6A1, EML1, HLF, RAB3GAP2, TMC5, ADGRB2, DCAF12L1, PCBP4, MPDZ, CORO2B, LAMA2, SPA17, ADAMTS2, P2RY6, SPATS2L, SCMH1, FAM221A, PCDHGB5, FSBP, CEBPA, SACK1B, SLC25A51, VSTM4, TAFA3, GPC2, TBX4, ASB9, IFITM3, RGS10, ZNF225, ZNF215, CDC20, ALX4, EBF3, IQCE, SLC6A11, AMOT, FZD4, GSTM3, DMRTA1, OAF, BTNL2, CRACDL, KCNG3, GNB5, YES1, SMAD6, OSTM1, GREB1L, ZNF800, PCDH9, FOXD2, RAB3B, CAP1, AR, ZIC5, RASSF8, EPHX2, PDE5A, MMP16, ENOX1, ATP8B2, RTL5, LAMA3, TBX3, CBX2, F2RL3, MVB12B, SHOX2, LDHAL6A, CHRNA5, FIGN, BAHCC1, TREML1, PTPN14, GPR155, MC1R, CNTN5, CCDC121, TEX9, FSCN1, ZEB1, ARHGAP44, ILRUN, SORBS1, SYNC, SIT1, FAM3C, CFAP47, EID2B, FOXL2, ZNF670, MOB3B, LENEP, NPAS2, ALDH2, FILIP1, NEK7, PPP1R3C, SLPI, MAP1LC3A, GSDMC, ABCD2, PNPLA3, RAB39A, GRAMD2B, NKX6-1, MOXD1, ZNF804A, IRX6, SH3PXD2B, SPATA17, SRPK2, H2BC26, MDGA2, SULT2B1, FZD3, KCNAB1, CDO1, SLC10A4, IQGAP2, EDARADD, WNT7B, GLRB, TCF7L1, CCNO, RAPGEF4, CTNNA2, LGALS3BP, ZNF461, MEGF6, USH1C, SCN11A, SLC16A2, GPR137C, KCNJ15, PTK2, NPY1R, CA13, ZNG1A, OVOL2, DNAH7, IGFBPL1, TFPI, SLAMF6, TANGO6, SLC1A7, PDZD7, MYL9, SLC4A2, PPT1, LAX1, AARD, KRT33A, RGS3, TLCD5, GSTA4, IFIT3, LRRIQ3, FAM181B, COX20, ZNF382, NPAS4, ZIC2, ZAR1, ZNF470, ZNF732, DUSP14, RTL8B, NPNT, PLS3, FOLR2, TOM1L1, LDOC1, ATP1A2, PCDH7, A2M, WLS, RIMBP3, ANKRD35, TSC22D1, C2orf81, ERV3-1, PNMA6A, GPC6, RAB3IL1, TTLL7, ZNF233, ANKRD45, MSC, TPCN1, CLGN, SLC39A1, MDFIC, TRPS1, CNN3, GOLM1, RMI1, MARK1, THSD7B, RIMBP3B, CGREF1, TPK1, SUGCT, RIMBP3C, EFNB1, PTGER3, CRACD, ACVRL1, UNC13C, LIN7A, SRGAP3, CPE, C1orf50, PCDH11X, CAV2, ABLIM2, FPGT-TNNI3K, SEC14L2, AJUBA, MMP14, ZNF569, ADGRL3, TRPC3, LZTS2, ZNF704, SPATA31C1, DMWD, RPE65, SIGLEC11, HYI, MKRN3, HMCN1, NCS1, GFPT2, SORCS1, F2R, PMAIP1, CAVIN2, DCBLD2, PARD3, TRAM1L1, SLAIN1, SLC4A4, DGKH, FLT4, ZNF721, PLCB4, LAMP5, LRGUK, ZNF273, RFTN2, TBC1D32, MROH7, FOCAD, PIEZO2, SCARA3, ISL1, PPFIA2, TSPAN6, TNFSF11, SLC6A8, DMRT2, SLC44A4, FAM184A, AK1, CRISPLD1, PPIC, GCLM, FBN1, SLITRK4, WSCD1, ACER2, FFAR4, PCDHAC2, CHCHD3, DNAH17, GNAL, GAS6, PRAME, ANKRD18A, DEUP1, CNRIP1, LGALS9, GRIA3, KIAA2012, FOXE1, NBL1, EXO5, CRIP2, FNBP1L, HS6ST2, SPTBN2, ZNF462, RHOH, ATP9A, OR6A2, TRIM58, ARHGEF12, HMX2, GJA3, CCND1, FAP, SLC26A7, LMO7, MAP1A, DUSP19, TEX15, MAK, RNF217, HIVEP3, ANKRD50, TMEM269, IRS1, TENM3, ZNF141, TPM2, SLC9C2, PITX1, PRRG4, GPR161, ARHGEF35, RHBDF1, TMEM171, KLF12, BMAL2, ZNF493, ZNF724, CABLES1, PCDHGA10, PRDM1, CYP46A1, TUSC1, CD24, LIX1L, LMCD1, SLC25A48, SYDE2, COL8A2, RGPD1, PITX2, STXBP5L, ZNF697, SCCPDH, KLF15, DZIP1L, SLAMF1, ZNF713, ADAM12, SVBP, OTX1, NLRP2, PTPRF, SYNPO2, SPR, PCDHGB4, PGM5, RGS5, MRAP2, WNK1, COL4A1, SLC35D1, CES3, LMO4, CXCR3, P2RY11, ZNF98, INHBB, MID2, AFAP1, ELAPOR2, PTGES3L, TCN1, DLX3, TRIM36, ZFP69, GPC3, FERMT2, ARRDC4, DCLK2, ZNF880, ASB12, SESN3, PCDHB14, DRC10, FAT4, FOXL2NB, OSR2, MEX3A, IL17RD, GLUD2, SIX3, CPNE7, RENBP, SYPL1, SP9, AIDA, SCARB2, RADIL, DIXDC1, ZC4H2, CSF1, CEP164, EPB41L4A, CDK20, PDPN, ELFN2, ZNF329, CCDC30, RIMS2, BATF3, H1-6, SEC63, PCDHGA2, ARHGEF26, CBX6, TPM1, NME7, SLAMF8, SPTA1, IL17RE, ZNF354C, C1orf21, ADAMTS15, ZNF658, ZNF777, CNTN4, SGCG, ITGA2, SPRY3, SEMA3G, EIF5A2, ARHGAP20, ELAVL2, PHGDH, AGAP1, SMARCA2, CD36, GPR3, CD38, ZFP28, GIMAP2, GDF11, KAT2B, OVCH1, THY1, ADAM32, UNC79, SHISA4, NME4, PPIE, TMEM229B, MAN1A1, KLHL27, MAP3K6, SAMD14, EPS8, MYH14, ADAMTS17, GALNTL6, LOXHD1, MEIOB, CDH2, RGS17, NAP1L3, NR2F1, FLNC, BTNL9, DZANK1, ATP6V0E2, RNF157, ZFP2, BMP8A, ZNF829, GRIK2, CAAP1, CADM2, ENTREP1, PPP2R3A, ITM2A, TNRC6C, SLIT1, URB2, FRMD4A, FGF13, MAST2, MT3, ZMPSTE24, TEF, TRIM72, GNG12, HMGN5, CDH23, GABBR2, COL9A2, P4HA3, KLHL33, TBC1D8, MYO3B, ADAM22, KCP, HILPDA, ERMAP, SATB1, AMIGO2, CAP2, EDNRB, CTNNA3, GYPE, ILDR2, JAG2, COL15A1, YBX1, CD82, TMEM47, SNX7, MSX1, ARHGEF17, MYEF2, TNS2, WDR91, DAB2, PLXDC2, TRMT10B, FBXO43, LPO, SIGLEC1, SIGLEC16, TBX18, DCAF10, POPDC1, ST6GALNAC3, RTL3, PTGDS, EPB41L2, KCTD3, MAP10, CSF1R, POLR1E, FUT8, ANKDD1B, PAX5, ARL13B, SLC12A3, OTUD7B, RNF38, GPC5, RO60, VWF, OR9H1, OSBPL10, ACTG2, PLSCR4, ZNF214, TRHDE, SEMA3E, EXOC8, PHLPP1, DSC2, CGNL1, TOMM5, RRAGD, CLIP4, ARHGEF16, GIPC3, PCDHGA4, SNCAIP, DLL4, SHROOM4, CHSY3, TBX2, ACSS3, PRSS36, PCDHB8, PLLP, ZNF492, CCL22, LRRIQ4, UHRF2, FOXD1, HACD4, STAB2, PLAU, GJC1, ALPK3, ZNF540, ZNF433, CCDC158, TGFBI, ZYG11A, ZFHX3, REV3L, MAGEA4, CITED2, ATG9B, TLCD4, EPRS1, CHI3L1, AGT, FBXL2, INTU, TMEM37, PCDHB11, MET, ZNF695, TWIST1, KRT17, NBPF20, TTC7A, KREMEN1, IRF5, TMEM200A, ANK3, ST14, KCTD8, TSPAN12, TMTC1, KCNIP3, ARMCX1, ALDH1L2, BICC1, PSAT1, GPNMB, LRRC4, BFSP1, CHST2, ZNF205, PCDHB16, LRRC43, EPHX1, CCR2, NOM1, LGR4, GSTM1, HEYL, CNTNAP3, BTG3, ABCA1, FBXO28, CHCT1, AMOTL1, ZNF442, CTDSPL, TRPC5OS, ZFP30, ITGA1, PLAA, RBMS3, IL20RA, ZNF117, AGRN, NECTIN1, PTK7, AMOTL2, FHL1, PDGFD, GCOM1, NEURL1, CCDC85A, SULT4A1, ARFGEF3, TMEM64, LAMB3, BRD10, VSIG10, LPIN3, ZNF239, STIL, GABRB2, CTTN, HTR4, RGS16, ZNF536, C9orf72, SH3D19, CXCL6, HS6ST3, SHC2, PHLDB2, DNAJC22, PLIN2, ADAMTS6, RGL3, PCDHGC4, IFI6, ADGRB3, RAB23, FCGR1A, CYP2S1, MED8, MDGA1, PCDH10, TEAD4, CBS, APBA1, PCDHB6, PRELID3A, ATP2B3, KCNQ4, ZC3HC1, PRSS12, ALDH1A1, TMEM158, WDR88, TXNIP, AQP3, MYBL1, SLC11A1, XKR6, SYN2, SLC16A9, NT5C1A, SEPTIN11, EPDR1, ITGAV, TSGA10IP, HECW2, PKDCC, TGFB2, BTC, NKX2-4, TRPC1, HORMAD2, TOGARAM2, ATXN7L1, ATP8B3, CDS1, ZNF571, ANO6, CCDC183, POP1, IKZF3, SH3PXD2A, NECAB2, FKBP1B, CAVIN4, PCDHGA1, MACROH2A2, MAGI3, ZNF610, ABCA3, CCN1, KLRG2, CCDC87, EMILIN3, TNFRSF14, EYS, MAPK15, THBD, GPR160, TTC23, RNF175, CSMD3, PYHIN1, ZNF14, NT5DC3, BAG2, LIF, BEST1, ARHGAP39, NRXN1, DPP4, AGAP3, CSRP2, DDAH1, CCDC78, EPHB1, SOWAHC, SLC22A16, DENND4A, IGFLR1, C1S, WNT11, SZT2, PRKCE, CD274, IL17RB, CPT1A, ST3GAL3, APOE, GRM1, MSL3B, CNKSR2, ESPN, SLC2A5, GIMAP5, ZNF124, FGFRL1, ZSWIM5, IPCEF1, RHOBTB1, PPP1R27, VLDLR, WWTR1, TP53I3, SLC35D2, SCRN1, IGSF1, EGFR, BACE1, SYNM, PLA2G4C, LAMC1, MYBPH, NPY, ZNF441, OR2AG2, TGFBR1, RAB3A, SRRM3, GHR, WDFY3, NKX3-2, FAM222A, ZSCAN23, PCDH8, GPX8, PAK5, CASKIN2, PFN2, ARHGEF37, PTPN3, KIAA0408, RSPO1, ZNF347, BMPR2, TMEM150C, CBARP, GFI1, NKAIN1, PGCKA1, PARP1, NAPRT, TBX15, SV2A, PATE2, LRRC1, RGS8, PCDHGC3, PHIP, C3, ZNF398, TGFB1I1, BEX3, LPAR4, PKIB, UNC5B, CIBAR1, B3GALNT2, ADGRG6, SEMA6A, ALX1, MAGEE1, CHRM3, SYDE1, ZNF429, CERKL, CENPF, PCDHB5, UBE3C, ZNF439, CCSAP, IFIT1, ELOVL1, WIPF3, KLHL29, NPIPA5, GGPS1, NHERF4, PCDHGA9, KANK2, NEURL1B, ACCS, ATP8B1, TRPV3, EML5, AK3, GAS1, HAUS6, MYEOV, NUPR1, ANKRD18B, PVR, ATP7B, ABCB4, TBX1, CNR1, AQP1, SPMIP8, PTPRK, NPDC1, RIMKLA, CCDC188, CCDC40, ZNF556, C3orf52, CHIC1, HSD17B6, BIN1, MAP3K21, RASAL2, ANXA4, NT5E, EOMES, ARHGEF25, RUMY1, H2BC18, NCKAP1, PRDM6, RIC1, PCDHB3, TMSB15A, POU4F2, TPBG, SIX5, NEXMIF, COL6A2, PRRG1, ZNF280A, PHLDB1, ZFP69B, MLPH, ARPIN, BNIP3, FGD1, KCNJ1, CD247, COL4A2, PPP1R3G, PRICKLE1, COLGALT2, SIX1, DSC3, ADAMTS8, ELOVL2, SOBP, ATP1B1, PIWIL4, SGIP1, ZNF491, SLC7A11, FOXP2, IL2RB, MMP24, SLC22A31, ADGRA3, OR2D2, OXCT2, VASH2, KIFC3, C9orf85, NEUROG3, ZBTB47, TUBB6, GLCCI1, FCHO2, PLEKHH2, POLR2J2, GABRG2, PCED1B, HMX3, MFSD2A, TCF7, PCDHB12, CDYL2, PLPP7, RHOBTB3, SERPINE3, KMO, ZNF563, FAT1, ZNF573, CRB1, NBPF6, KLF9, TBX20, PHACTR2, CAPN2, IFFO1, SDC3, DPYD, EPAS1, SEMA6D, IL15RA, DEPDC7, PCDHGA11, FBLL1, NDFIP2, ARHGEF10, CD40, SPATA31F3, BOK, PDZD4, STX2, ZIK1, ARHGAP18, SOX12, SCG3, DOCK8, SLC27A6, ACVR1C, ST8SIA5, YAP1, ECEL1, KIRREL1, H2BC3, POLR2J3, IMPA1, POU4F1, LRRC17, PAQR9, PRSS16, SLC30A3, PLCL2, HYLS1, PKP3, PRDM5, KATNA1, PCDHGA12, IFI44, BCL11B, CORO6, MTCL1, SNAI2, RIMS3, THSD7A, ZDHHC14, EFNA5, GPR153, MTSS2, CGN, DEGS1, DEGS2, MLNR, PLOD2, CA3, ODAD2, NLRX1, ALKAL1, DLX1, RNF212, NCAM2, PCDHB4, BHLHE22, MMP2, FOXD4L3, PCDHGA8, IFI44L, NOS3, HS3ST3A1, ADGB, LONRF2, PRTG, ANK1, CACNA2D1, CMYA5, SLC16A1, SMAP2, STEAP2, HERC5, NAALADL2, GLIS3, CES4A, DOC2B, FHL2, FOXD4L1, PLEKHH1, ZNF737, CARNMT1, CA2, NDST3, ZNF726, PCDHGC5, RCL1, ESRP1, GSG1L, KCNJ5, COXFA4L2, ZFP92, BEND4, RNF182, IZUMO2, LRRC2, PTCRA, MYLK, CHST6, DLL3, CD209, LANCL3, FAM229B, SUSD5, VCX, SNURF, ADRB1, VIPR1, ULBP3, FOXD4, CATSPERT, DPY19L2, C14orf132, ZNF568, ADAMTS7, GRIN3B, ABCB10, ZNF730, DZIP1, POU2AF3, ZNF662, ELAPOR1, ACACB, WNT9A, NUDT10, LAMB2, PCYOX1, CACNA1D, SLC7A10, RASA4, DENND2C, NFYC, GGACT, RNF32, CLIC5, PMEPA1, MBOAT2, ARHGEF5, ERVMER34-1, HOXA13, ITPR1, ZNF528, NBPF3, CXCL12, ZNF879, DYNC2H1, TRIP10, SFXN3, ALOX15, RUMY3, CARMIL3, PAWR, ABHD17B, TRNP1, TAF5L, EFEMP2, PKN3, CEP126, RAB15, HCN2, DTNA, SLC25A19, ITGA5, QRFPR, SLC9A5, DNM3, SERPINA1, P3H1, SPATA9, ANKRD29, CITED4, RADX, MS4A2, CEP170, SAV1, IFT25, DAB2IP, NBPF1, SKI, MGAM2, STRA8, CDHR3, ZNF723, NTSR1, ASS1, GLDC, LOX, MYH10, DNAH8, VAV3, ZNF691, CAMK2B, MNMIP1, SHC3, MS4A3, INHBE, ABCC3, ZNF709, MGMT, RASA4B, TEK, RAB6B, PTCHD4, B3GNT9, ZNF385D, STC2, PRPF3, RFX3, SVEP1, PNCK, EDA, WWC2, WNT3, GSG1, SHISAL1, TNFRSF21, ACKR2, MEGF10, SNX32, CCDC144A, GIMAP6, NPY5R, TNNI3K, IRX5, PABPC4L, OSM, LIN9, PGAP4, SPATA32, SPRTN, EZH2, CATSPER1, TRO, RUNDC3B, KCNH2, RNF11, GNG4, ABI2, NKD1, MAP3K15, THAP10, SNAP91, RHEB, ERICH4, CACNA2D3, UNCX, EXT1, COL4A5, ZCCHC18, RAB26, VASN, COL26A1, DUSP26, KIF17, PIK3R3, MELK, DNAJC5B, PTPRU, ZCCHC7, CYP2J2, APLP1, CNTNAP3B, RHOV, CAMSAP2, ASPHD1, POPDC3, WASF1, CNOT4, TCHH, MGAT4C, HECW1, TREM2, TAL1, CRPPA, ERICH5, TRIM45, PRDM13, COL14A1, IL12RB2, GNAQ, KCND2, A4GALT, CADPS2, H4C6, SLC17A7, SCUBE3, NPTX1, PGBD5, NHERF2, DDR2, NBEA, ZC3H12B, HSPB7, BTF3L4, CCDC27, ARX, C9orf153, FAM124B

Column: 12864_2025_11415_MOESM11_ESM.xlsx-NOMO-1_comparisons-OVERLAP_Decreasing_in_NOMO-1_in_all_comparisons
Genes (289): EPB41L2, ASS1, P2RY6, RAB3A, RCL1, HSD11B1, PPP1R14C, ZNF717, KCP, CHST2, TRHDE, LIX1L, ST8SIA5, CDC37L1, RUMY3, MLXIPL, TRIP6, AGRN, BAG2, NCS1, IMPA1, TANGO6, LAMP5, WT1, ATXN7L1, CPEB2, ZNF215, GNAQ, ARHGEF12, IFIT1, LRWD1, TMEM64, NBPF20, TEX15, GSG1, COG5, APOC2, CASKIN2, C9orf72, IFFO1, AGAP3, GPR3, SLITRK5, CUL1, THBD, ZNF398, TUBB6, POU4F1, IL15RA, PRRG1, POP1, CABLES1, PLCB4, COXFA4L2, ZC3HC1, GRAMD2B, ADAMTS7, TRNP1, BATF3, SLC16A1, C9orf85, UNC5C, SLC4A2, RHOBTB1, HILPDA, PLA2G4C, BARX1, INTU, FOCAD, FSBP, CSPG4, LPAR5, PUM3, PEA15, BCAT1, ZNF775, ALDH1L2, FLT4, SATB1, PRELID3A, DYNC2H1, CES4A, EID2B, IFI44, SLC43A1, EXT1, LGR4, MS4A3, PGAP4, HMX3, KLF12, DIXDC1, MYBPH, HAUS6, MEX3A, P2RY11, ABCB4, MMP14, RAB23, HACD4, OSM, CBARP, KDM5B, VIT, UBE3C, ARHGAP44, RASA4, SLC25A19, SLC39A14, ZYG11A, CHRNA5, ZNF493, SFXN3, TOMM5, MMP2, TCF4, SYPL1, DNAI3, TREML1, PROS1, KCTD12, NDFIP2, RHOV, MAPK15, ANKRD18A, KANK1, SLC9B2, MTSS2, DMPK, SLC9C2, TEAD4, NOMO3, RGS16, GDF11, ATP8B3, NKD1, WASF1, PCDHGC3, ADAM22, ITGA5, HECW1, CNTLN, RTL5, POLR1E, SLC7A2, MAP1A, KLF9, METTL2B, NAV3, MYO7A, TLE1, AJUBA, ADGRL3, TEF, RHOH, NPAS1, GAS1, NOM1, IGFLR1, ROS1, AR, PTK2, EZH2, ZNF85, IRF8, ADAMTS6, CBS, RTL3, PHGDH, ZNF528, CGREF1, GPR63, CNTN4, ISCA1, MEGF10, IFT74, DKK2, SYNC, STARD9, DLX1, C9orf153, CARNMT1, CNOT4, STX2, ZNF225, ZNF205, ZNF675, RAB6B, USP31, C8orf88, ASPHD1, FAM171B, PCDHGC5, FUT7, PPP1R27, ANKRD7, LIAT1, SEMA6C, PLEKHO1, SLITRK4, LRRC34, F3, PRKCE, SAV1, KIFC3, SLAMF8, IRS1, APBA1, DMWD, TBX3, FAM3C, ZNF829, PRICKLE1, POLR2J3, PAK5, CCDC144A, ZCCHC7, MS4A2, TPK1, FBXO16, COLGALT2, HMX2, PCDHGC4, FAM227A, CXCR3, SLC12A3, F2R, PRSS16, MOB3B, ANKRD18B, ZNF800, IFIT3, RXFP1, MYO10, DZIP1, MAN1A1, IKZF2, SHOX2, PVR, PUS7, ADM2, PCDHGA11, POFUT3, STON2, ABHD17B, TREM2, ATP9A, SNRPN, ADAMTS9, POLR2J2, ZNF571, ABCB10, PLAA, DGKH, PPM1E, MGMT, IQGAP2, PMAIP1, ZC3HAV1L, SRPK3, SPR, IQCE, SEMA3G, CAAP1, CDHR3, PLAU, GAS6, SNURF, FIBCD1, FZD3, CPNE5, PHKA1, DUSP14, ABCD2, HMGN5, TP53I3, AQP3, UHRF2, DCBLD2, MAK, DYRK3, ASIC1, PDZD7, ZNF804A, CTTN, ISL2, PSAT1, FBXO43, EBF3
